Paper: PMC11093616
Source: Rummagene, which extracts columns of genes from supplementary tables. Genes are given as human symbols even where the study used another organism, and not in the table's order.

Column: jci-134-176390-s093.pdf-7-Gene
Genes (48): FBN1, GPX1, HLA-DOA, C5, GPAM, ADIPOQ, APCS, CTSG, CDK6, VSIG4, IRF4, LPXN, ANXA1, BTK, PTPN6, APOA1, INPP5D, COL3A1, CXCL12, THY1, TBC1D10C, SYK, GREM1, PGLYRP2, NT5E, PRNP, APOA2, C4BPA, FER, A2M, LTF, AMBP, PLA2G2A, C1QC, CCL21, APOD, C4BPB, EMILIN1, SERPINB9, ADA, TLR3, SAMHD1, SVEP1, SFRP1, SH2D1A, SPI1, SERPING1, IL33

Column: jci-134-176390-s093.pdf-8-LGALS9C
Genes (51): CNN2, IRAK3, NCKAP1L, HLA-DOB, LILRB2, PRG2, IFI16, BMP5, EPX, AHR, TWSG1, ACP5, GPNMB, PGLYRP1, RASSF5, TAPBPL, PKN1, BANK1, LGALS9, STAT2, CD274, FN1, RIN3, DUSP3, APPL1, CD300A, LYN, TIPE2, MYC, HCK, BST2, CST7, PHPT1, SMAD7, RHBDD3, LOXL3, MAFB, MNDA, LRRC32, HAVCR2, PAG1, PARP3, CD74, PDCD1LG2, PLCB1, FGL2, AXL, STAT6, SARM1, HMOX1, TRIM21

Column: jci-134-176390-s093.pdf-9-RUNX3
Genes (51): PARP14, CD68, GLI3, CBLB, TNFRSF14, CCL28, INHBA, BCR, DPP4, CD200, ARG1, GATA2, LRCH1, PTPRJ, LAG3, CASP3, KITLG, FAM3A, ARG2, LGALS3, SCGB1A1, MFHAS1, NLRX1, TRIB1, CRTAM, TREX1, ELF1, FSTL3, FADD, PDE5A, CR1, NR1H3, ERBB2, SLIT2, CR2, NR1H2, PLA2G2D, NF1, SPINK5, PPP3CB, TMEM176B, GAL, TREM2, CCL2, RARA, TYROBP, DCST1, IL27RA, MUL1, ZFPM1, ATM

Column: jci-134-176390-s093.pdf-10-DRD2
Genes (51): CRK, NDFIP1, PAWR, LRRC17, ID2, TGFB1, DUSP1, TOB2, SLAMF1, NLRC3, GRN, ZC3H12A, SMCR8, PIK3R1, SPN, IL33R, FGL1, ANGPT1, CLNK, CD59, TRAFD1, IRF1, ISG15, RC3H2, DUSP22, PLCG1, NR1D1, RUNX1, SRC, SERPINB4, ENPP3, PDPK1, PELI1, MKRN2, PSMB4, RNF125, IL7R, DDT, MAPK14, SEC14L1, PRDX2, ILDR2, TLR4, SHH, HFE, AKT1, TLR6, CX3CL1, PIBF1, RABGEF1, CD33

Column: jci-134-176390-s093.pdf-11-PTPRS
Genes (51): TBX21, LILRB1, GPR108, CEACAM1, IDO1, MERTK, WDR41, METTL3, UBASH3B, GPS2, OAS3, ZNF675, CEBPA, NMI, IL31RA, IL4I1, IL10, GFER, NOD2, TGFB3, THBS1, SMPDL3B, TNFAIP6, HLA-E, UBQLN1, TLR9, ATG5, RC3H1, EZR, MIF, LDLR, FYN, BPI, TMBIM6, YES1, MMP12, PSMA1, TGFB2, CBFB, DLG5, NPLOC4, PLCL2, OAS1, WASL, MIA3, TNFAIP3, DHX58, STAP1, FURIN, OTUD4, DGKZ

Column: jci-134-176390-s093.pdf-12-DAB2IP
Genes (51): DLG1, TTLL12, CNOT7, BCL6, ADAR, YTHDF3, GLMN, PADI2, FBXO7, HLA-G, SOCS6, CTNNB1, JAK3, HLA-A, THOC1, TRIM27, PTPN22, GBP1, ZC3H8, FOXJ1, ALOX15, LILRA2, CEBPB, PARP1, CARTPT, CD47, NFKBIL1, LILRB3, CUL4A, FCRLB, CD55, MAD1L1, CD46, TNFRSF11B, SDC4, HSPA9, TSPAN6, FGR, MDK, RHBDF2, HLA-F, CUEDC2, LYAR, SOX9, RIOK3, USP18, VTCN1, FOXP3, SOX11, C1QBP, DTX1

Column: jci-134-176390-s095.xlsx-Fig_7D-Unnamed_0
Genes (9): PJA1, SUN1, FCHO2, GATA6, CARM1, KATNA1, ZNF281, SIN3B, DAPK1

Column: jci-134-176390-s095.xlsx-Fig_7G-Unnamed_0
Genes (8): UBE2D2, NRAS, PSMC6, TRAF6, PTPRJ, EP300, IKBKB, PSMC1

Column: jci-134-176390-s095.xlsx-Fig_7H-Unnamed_0
Genes (10): POLR3A, KCMF1, CDK13, CANT1, NRAS, SLC15A4, RAP2B, TLR5, ENPP4, PTPRJ
